Paper: PMC10506367
Source: Rummagene, which extracts columns of genes from supplementary tables. Genes are given as human symbols even where the study used another organism, and not in the table's order.

Column: v1.xml-Table_2-Gene_name
Genes (10): ALB, APOH, FABP5, MX1, PRPF8, RPL24, RPL4, RPL6, RPL7, RPL7A
